Paper: PMC12506079
Gene lists read by software from the paper's tables and supplementary files (Rummagene). Names were converted to human gene symbols, whatever the organism studied; row order is not kept.

Column: jcm.00352-25.nxml-TABLE_1-Target_genes_of_the_TriVerity_test
Genes (11): CLEC5A XAF1 S100A12 KPNA6 KCNJ2 C3AR1 HERC5 OLFM4 IFI44 IL1R2 ANKRD22

Column: jcm.00352-25.nxml-TABLE_1-Unnamed_1
Genes (11): HLA-DMB ZDHHC19 CTSL IFI44L TDRD9 CD163 ISG15 RREB1 PSMB9 ARG1 LY86

Column: jcm.00352-25.nxml-TABLE_1-Unnamed_2
Genes (10): RSAD2 IL18R1 DEFA4 JUP BATF TGFBI CEACAM1 IFI27 YWHAB OASL

Column: jcm.00352-25-s0001.docx-4-Gene; jcm.00352-25-s0001.docx-5-Linearity_1x106_copies_mL_to_1x109_copies_mL
Genes (32): RREB1 XAF1 YWHAB CEACAM1 TDRD9 BATF PSMB9 CD163 C3AR1 ANKRD22 OASL OLFM4 KCNJ2 CLEC5A IL1R2 CTSL ZDHHC19 LY86 HERC5 JUP IFI44 IL18R1 IFI27 ARG1 S100A12 KPNA6 IFI44L DEFA4 ISG15 HLA-DMB TGFBI RSAD2
